Paper: PMC7433199
Source: Rummagene, which extracts columns of genes from supplementary tables. Genes are given as human symbols even where the study used another organism, and not in the table's order.

Column: 13046_2020_Article_1662.nxml--Cancer
Caption: The mutation analysis based on the cBioportal [**1**]  Co-occurrence analysis of Mucins in lung cancerMUC2MUC16MUC17MUC20MUC22MUC5BMUC6MUC7MUC4
Genes (7): MUC12 MUC16 MUC2 MUC21 MUC3A MUC4 MUC5B

Column: 13046_2020_Article_1662.nxml--A
Caption: The mutation analysis based on the cBioportal [**1**]  Co-occurrence analysis of Mucins in lung cancerMUC2MUC16MUC17MUC20MUC22MUC5BMUC6MUC7MUC4
Genes (9): MUC16 MUC17 MUC2 MUC20 MUC22 MUC4 MUC5B MUC6 MUC7
